Source: Rummagene, which extracts columns of genes from supplementary tables. Genes are given as human symbols even where the study used another organism, and not in the table's order.

Genes (136): ABCA12 ABCA13 ABCC5 ACTB AHNAK AKAP9 AKIRIN2 ANK2 APC ATM ATP6AP1 ATP6V1B2 BCAR3 BCL2 BCORL1 C2orf42 C8B CADM2 CDH23 CDH8 CELSR1 CEP120 CHD4 CLASP2 CNTN5 COL16A1 CSMD3 CSN3 DDRGK1 DNAH11 DTX1 EIF2AK3 EP300 ERCC1 ERN1 EXT1 F5 FAR2 FAT1 FURIN GABRA2 H1-4 H2AC17 H2BC11 H2BC15 HLA-DQB1 HNRNPF IKZF3 IL17C JPH1 KCNA10 KIAA1217 KRI1 KRT18 LARP1B LCN9 MDM2 MED1 MED12 MFHAS1 MTOR MYC MYL1 NCAM2 NETO1 NHSL3 NOL9 NTN4 NUMA1 OR2T6 OR4K15 OR5M11 OR5T3 OTOL1 P2RY8 PAX5 PBRM1 PCDH10 PEX26 PF4 PIK3CA PIK3R1 PLCB1 PLCE1 PLCXD3 PNKP POLM POU2F2 PPP4C PRKD1 PTGER3 PTPMT1 PTPRZ1 PWWP2A PXDN RAG2 RAPGEF2 RASGEF1B RASGRF1 RGL1 RHOA RHOH RIPK2 RRAGC S1PR3 SEMA5A SLC15A2 SLC4A8 SLITRK2 SLITRK3 SMARCA4 SMTNL2 SOWAHB SPEN SPHKAP STAT6 TCF3 TEKT3 TENM3 TFPI TLN2 TMEM97 TNFRSF14 TP53 TRIOBP TTC17 TUSC3 UBR4 USP20 USP9X UXS1 WDR7 ZBTB7A ZFP14 ZNF407 ZNF783
Column: Data_Sheet_2.xls-Sheet1-Unnamed_0
Caption: or “potential drivers” by MutaGene and had a Chasmplus score cutoff larger than 0.5. **Supplementary File 1**  Click here for additional data file

Genes (227): ACAN ACOT11 ACTA1 ACTG1 ACTRT1 ACVR2B ADAMTS14 ADH7 ADORA3 ANO10 AP2S1 APP ARHGAP29 ARHGEF4 ATF7IP2 AZI2 BCL2 BCR BPIFB6 BTBD18 BTN3A1 C19orf81 CACNA1G CACNB2 CAPNS1 CARD10 CASKIN1 CCDC116 CCND3 CD163 CD164 CD1E CD276 CDC40 CLDN7 CMTM6 CNOT6L CRELD2 CRHR2 CSTA CT47B1 CYP21A2 DGKG DHX16 DIP2C DLGAP2 DNAH2 DPP10 DPYD E2F2 EDNRB EEF1A1 EMD EMILIN3 ERC2 ERGIC1 ESPL1 ETV7 FAM135B FAM149A FAM181A FAM184B FAM186A FAM20A FAT4 FBXL5 FBXO11 FBXO27 FLAD1 FLVCR1 FOXO1 FOXS1 FSIP2 FTH1 GABRG3 GALNS GFI1 GLIPR1L2 GLIS3 GOT1 GRIN1 H1-4 HAO1 HAS1 HERC4 HLA-B HLA-DQB1 HLA-DRB1 HMCES HSD3B7 ID3 IGLL5 INTS2 JUP KANK1 KCNN1 KDM3B KIRREL3 KLHL26 KLHL6 KLK13 KMT2D KRT28 KRT8 KRTAP13-4 LAMA1 LAMA5 LGALS3BP LIFR LPIN2 LRIT2 LRRC53 LTB MAP3K9 MARK4 MBIP MEF2B MINAR2 MMP16 MOGAT1 MPDZ MRM3 MUC16 MUC20 MUC3A MUCL3 MYBPC3 MYLK MYO10 MYO18A MYO5C NAB2 NCAPG2 NFASC NFATC1 NKD2 NONO NUDC NUP88 NUTM2G NXNL1 OBSCN OR10A6 OR1L6 OSGIN1 PAX1 PAX8 PBX1 PCDHGA3 PDE1C PDE2A PDE7B PDZRN3 PLXNA2 PPFIA4 PRR12 PSAT1 PSD PTPN18 PYGL QRICH2 RAF1 RBAK RBM6 RC3H1 RFC3 RNFT2 ROBO2 RPL10 RUNX1T1 SACK1H SAP25 SEC16A SEMA4D SGK1 SH3RF3 SHANK3 SHC1 SIRPA SLC29A2 SLC32A1 SLC35E1 SLC37A1 SMYD3 SNRNP40 SORL1 SPATC1 SPTBN4 STK38 STRIP2 SVIL SYT14 TAOK2 TCEANC TCF3 TDRD9 TECTB TG TGFB1I1 THRAP3 TIMCC TM9SF1 TMOD1 TMPRSS6 TNC TNFRSF14 TNK2 TONSL TPSAB1 TRIM14 TRIM63 TSHZ1 TSNARE1 TTC6 TTN UGT2B28 UNK VCAN VPS13A WRAP73 ZAN ZNF155 ZNF484 ZNF618 ZNF624 ZNF772 ZNF808
Column: Data_Sheet_3.xls-Sheet1-List_of_recurrent_mutations_confidently_classified_as_passenger_mutations
Caption: Predicted driver mutations satisfy at least two of the above-mentioned criteria of driver mutations (**Supplementary File 2**)  Click here for additional data file

Paper: PMC8170131
